Paper: PMC11306380
Gene lists read by software from the paper's tables and supplementary files (Rummagene). Names were converted to human gene symbols, whatever the organism studied; row order is not kept.

Column: 10072_2024_Article_7484.nxml-Table_3-Genes
Genes (8): CACNA1A, KCNC3, NF1, POLG, PRKCG, SCN2A, SH3TC2, SPAST

Column: 10072_2024_Article_7484.nxml-Table_4-Genes
Genes (24): ABHD12, AFG3L2, AGTPBP1, APTX, ATCAY, COQ8A, EIF2B3, FOLR1, GDAP2, KIF1C, LPIN1, MCM3AP, NPC1, PEX10, PLA2G6, SACS, SETX, SLC52A2, SPG11, SPG7, SYNE1, TREM2, TTPA, ZFYVE26
